Paper: PMC6951984
Source: Rummagene, which extracts columns of genes from supplementary tables. Genes are given as human symbols even where the study used another organism, and not in the table's order.

Column: ooy008_supp_mat_revisions.docx-3-Gene
Caption: and 30. Details on the adopted procedure to solve the optimization problem provided in **Supplementary Material Method S1**  Click here for additional data file
Genes (19): ATP10B, ATP6V1C1, CACNA1B, DDR2, FLG, GIGYF2, IDH1, NMUR2, NPM1, NR2E1, NRAS, PTPN11, RAD21, SCN1A, SMC3, STAG2, TET2, TTN, YEATS2
